Paper: PMC10929695
Gene lists read by software from the paper's tables and supplementary files (Rummagene). Names were converted to human gene symbols, whatever the organism studied; row order is not kept.

Column: uxad136_suppl_supplementary_table.docx-0-Antibody
Genes (7): CD19, CD27, CD38, CD5, ENTPD1, FAS, MME
